Gene lists read by software from the paper's tables and supplementary files (Rummagene). Names were converted to human gene symbols, whatever the organism studied; row order is not kept.

Genes (191): NFYA, SETDB1, TFAP2C, NR3C1, RUNX1T1, KDM6B, HDAC1, NR2F2, ZNF561, ZNF554, BCL6, ZBTB21, HNF1A, ZNF189, EBF1, MYBL2, FOXJ3, SOX2, BCL11B, SP140L, TEAD4, ONECUT2, ZBED4, ZNF770, ZNF362, PCGF1, ZNF609, SMARCB1, MYC, KDM4A, ETV1, HHEX, CTCF, CHD7, FEZF1, KLF6, STAT3, ZNF550, ATF3, ZNF652, DLX6, ZNF217, RXRA, ZNF503, ERF, EP300, JUN, RBBP5, GABPA, AR, TOP1, MNX1, BCL11A, GATA3, ZNF341, RUNX1, KMT2A, POU5F1, ASH2L, ATF2, EGR1, FOXA2, PHF5A, TLE3, ZNF35, ZNF629, ONECUT1, MLX, ZBTB12, ZNF232, BHLHE40, ESRRA, ZFP69B, POU4F2, PGR, ZFP36, MED1, GLIS1, TCF7, CBFB, SMARCC1, ZSCAN22, ZNF467, DUX4, YY1AP1, TFE3, SP1, USF1, GLIS2, FOXK1, ZNF335, TBP, RYBP, RBPJ, YY1, SIX1, SMARCA4, ESR1, CREBBP, SP2, SOX6, SKI, PDX1, TCF12, NFIC, SMAD4, E2F1, PAXIP1, ZBTB33, OSR2, TCF7L2, BCOR, FOXL2, GFI1, TBX3, ISL2, NR2F6, SFPQ, FOXA1, ZNF350, NCOR1, FOS, XBP1, HIF1A, CREB1, ERG, EZH2, ZGPAT, ARID3A, VDR, ZFP64, CEBPB, KDM4C, TRPS1, FOXP1, CREB5, MAX, TAF1, SP5, GATA4, MYCN, BRD4, CDX2, ZNF692, TBL1XR1, RAD21, FOXP2, FOXO3, HNF4G, NIPBL, ESRRG, NFYB, GATA2, ZNF2, NKX3-1, ARID1A, ZBTB7A, KDM3A, CTBP2, MEF2A, SP4, NANOG, KDM5B, HDAC3, CSNK2A1, ZNF534, ZNF143, MAZ, NFKBIZ, PRDM6, ETS1, ZBTB8A, CEBPA, ETV4, SMAD3, RELA, NFYC, SIN3A, HDAC2, TRIM28, PPARG, POU2F1, HOXB13, HNF4A, JUND, SP3, ZBTB48, TF, REST, GATA6, FOXP4
Column: 13148_2026_2133_MOESM20_ESM.xlsx-MACS_peak_2354_TFs-Unnamed_9

Paper: PMC13126711
